Paper: PMC7494745
Gene lists read by software from the paper's tables and supplementary files (Rummagene). Names were converted to human gene symbols, whatever the organism studied; row order is not kept.

Column: 12874_2020_Article_1119.nxml--Patient_components
Caption: A total of 1207 sub network components were identified, which together comprised 19**5**  Network components of 1959 SARS-CoV-2 diagnosed patientsC1C2C3C4C5C6C7C8C9C10C11C12C13C14C15C16C17C18C19C1-C19 Summary
Genes (11): BBS9, C12orf57, C2, C3, C4A, C5, C6, C7, C9, PLAC8, SUPT20H
